Gene lists read by software from the paper's tables and supplementary files (Rummagene). Names were converted to human gene symbols, whatever the organism studied; row order is not kept.

Genes (278): ADM, CLEC1A, FGF19, AIFM1, OSM, IL18, MAX, CXCL10, CCL3, WAS, TNFRSF11A, CCL25, ST3GAL1, DSG4, DCTN1, SH2B3, GDNF, PPP1R9B, MASP1, LEP, GALNT10, ZBTB16, CEACAM8, TOP2B, AMN, IL6, ITGB6, KIR3DL1, PRSS27, STAMBP, CD40LG, TNFRSF10B, PTK7, CLEC4A, TNF, CXADR, DCN, INPPL1, LTA, PTH1R, CCL19, ITM2A, LHB, CD274, ICA1, PADI2, XCL1, CA12, SH2D1A, CKAP4, FCRL6, ANGPT1, KITLG, CCL23, TMPRSS15, PDCD1, FABP9, IFNG, CXCL8, PLXNA4, IL20RA, SELPLG, IL17A, IL1RN, RIGI, TGM2, FAM3B, NFATC3, HAO1, MAEA, ENAH, PTN, PRDX3, TREM1, CXCL1, ADA, SORT1, MAP4K5, PSIP1, ERBIN, NOS3, CES2, CCL20, FCRL3, AMBP, THBS2, CSF1, ACE2, TANK, TF, ITGA6, CD244, CXCL5, ADAMTS13, FABP2, VEGFD, ENTPD6, IRAK4, EDAR, HSD11B1, PRKRA, MAGED1, IFNLR1, MVK, CCL8, ALDH3A1, TNFRSF11B, CCL13, LILRB4, MMP10, FES, SRPK2, TNFSF11, EGLN1, ATP6AP2, DECR1, CCL17, IL12B, RRM2B, STX8, LIFR, CCL11, PDGFC, STK4, YES1, DCBLD2, LY75, GALNT3, FGR, STC1, TGFA, SPON2, TPSAB1, CD5, BID, RARRES1, CTSL, NCF2, CCL28, CCL2, ENTPD2, LAG3, BIRC2, HNMT, IDUA, BTN3A2, LTA4H, BTC, RASSF2, LRP1, HGF, BACH1, BANK1, PTX3, ARTN, TNNI3, TNFSF12, HPGDS, CTRC, PVALB, DPP6, HEXIM1, IL7, IL10, CD83, TNFSF14, IRF9, SIT1, SIRT2, CDSN, THPO, SIRT5, CST5, EIF4G1, LAMP3, HAVCR1, SLAMF1, CSNK1D, TIGAR, NUB1, KLRD1, DFFA, IL27, IL16, IL12RB1, FOSB, CLEC7A, CXCL9, CD6, LAT2, DPP10, DNER, RASA1, CLEC6A, KRT19, CLEC4C, CD8A, AGR2, RCOR1, IL17C, CD28, FOXO1, S100A12, TRIM5, CXCL11, CLEC4G, AREG, REN, PXN, GLB1, CALCA, CX3CL1, EGFL7, CLEC4D, HCLS1, FKBP1B, CXCL12, CRH, STXBP3, ITGA11, CDCP1, NTF4, IRAK1, ADGRG1, PRDX1, TRAF2, NCR1, CNTN2, CA14, TNFSF10, CALR, SPRY2, NPPC, BOC, CCL4, DAPP1, PRELP, IL10RA, MILR1, PIK3AP1, PTPRJ, SERPINA9, HMOX1, CAPG, SULT1A1, FGF2, CCL7, TRIM21, CD84, MMP12, SERPINA12, PRKAB1, NBN, IL10RB, PRDX5, BAMBI, CD40, TNFRSF13B, IKBKG, VEGFA, NTF3, TNFRSF9, PGF, NUCB2, PON2, EPO, PLIN1, MGMT, GLO1, PRSS8, CXCL6, LPL, AXIN1, CNTNAP2, PSMA1, CD4, MERTK, PLXDC1
Column: 41421_2021_274_MOESM6_ESM.xlsx-Sheet1-Unnamed_1
Caption: cases; 43 samples from 21 severe/critical cases, and 8 healthy control samples (Supplementary Table S**5**)  Supplementary Table S5

Genes (46): TNFRSF1A, IL1A, TGFA, TNFRSF1B, IL6, CXCL1, TNF, IL25, EGF, FLT4, CCL20, FLT1, CXCL10, ID1, KDR, CXCL8, CCL5, IL4, IL33, TNFSF10, CCL2, TNFRSF17, IL2RA, IL6R, CD274, CCL22, IL10, CCL19, IL13, IL5, CCL3, VEGFA, CCL4, IL7, ICAM1, CD40LG, CX3CL1, IL18, CXCL9, IFNG, IL17A, IL3, IL15, IL2, CXCL2, CCL11
Column: 41421_2021_274_MOESM5_ESM.xlsx-Sheet1-Table_S4_Raw_and_processed_data_of_the_cytokine_chemokine_profiling_of_161_samples
Caption: cytokine profiling assay to analyze a panel of 62 cytokines in the serum of 1**4**  Supplementary Table S4

Paper: PMC8185699
